Gene lists read by software from the paper's tables and supplementary files (Rummagene). Names were converted to human gene symbols, whatever the organism studied; row order is not kept.

Genes (24): KIT, CXCL13, CD163, CD86, CD68, MPO, CTLA4, SDC1, NCAM1, CD34, CD274, PDCD1, CD4, CD14, PECAM1, CR2, HAVCR2, LAG3, CD38, CD27, GATA3, SMN1, TBX21, CCR6
Column: fimmu-14-1072118.nxml--Lung_description
Caption: RT. Each slide was incubated with 100 μl of the metal-tagged antibody cocktail ( **Table 1**)  Panels of markers for the imaging mass cytometry acquisitionCD83CD38CD21CD23DC- LAMPT-betCD34CD163PanKeratinGATA-3CD274CD31Ki-67IgDAIDFoxP3CD86CD68Bcl6CD20CD8aCD138MPOCD279CD56Granzyme BCD185CD3CD27Caspase-3PodoplaninHLA-DRCD4IgMCD11cCD103STAT3IgGDNA

Genes (21): CD38, AICDA, CD68, FCER2, CD86, PDCD1, NCAM1, STAT3, ITGAE, CD83, CD163, CD274, CR2, CD34, PECAM1, TBX21, CXCR5, CD4, SDC1, CD27, MPO
Column: fimmu-14-1072118.nxml--Intestine_description

Paper: PMC10019895
